Paper: PMC10333088 (part 2 of 2)
Source: Rummagene, which extracts columns of genes from supplementary tables. Genes are given as human symbols even where the study used another organism, and not in the table's order.

Column: aging-15-204823-s005.docx-0-id
Caption: screened in the TCGA dataset, and 1192 down-regulated (Supplementary Table 3) and 2575 up-regulated (**Supplementary Table 4**)
Genes (2274): RIPK2 CDK1 FAM20C LRIG3 EVI2B ELK3 SULF1 TCTN2 CHAF1B TWSG1 PLA2G4A ST14 MTHFS PI3 SNAI2 SPP1 CHI3L2 CDCA3 P3H2 PLEKHS1 NUSAP1 PPP4C AMIGO2 HGFAC TNFSF8 SLC16A4 FYB1 ADAMTS7 FOSL2 ZAP70 MKNK1 ITGAM PLS3 DKK1 MORN5 GBP2 OSTF1 NECAP2 MYO9B C1orf174 FAM20A COL11A1 DLGAP5 CAPN5 VENTX POLE4 SPATA17 IFI30 ZBTB42 THAP3 ENTPD1 CMPK1 BGN RPS6KA1 CCR1 PBX3 MTMR11 ZYX PLEKHG4 PNRC2 CCN2 SLC25A24 HYI RARRES2 WTAP CASP1 PLEKHA4 MAOB ETHE1 PBXIP1 GPR132 CD3E TRIM22 ERFE HOXC9 STK38 SPPL2A FOLR2 ITPRIPL2 DYNLRB2 ZNRF2 MREG HAUS1 ITGAL KANK2 PPIE SPC24 COL12A1 NEXN FANK1 TMEM64 TACC3 GLIS3 COL4A2 PLVAP TBXAS1 STAT1 ANKRD35 GFPT2 NADK MIB2 TIFA LIF GUSB KLHDC8A PKN2 TRMT13 PRPF38B FAM110C ZNF326 PI16 IFITM2 SERPINF1 GPR141 CD52 ALG6 LRRC41 ITGA5 TNFRSF11A C19orf81 F2R RESF1 PDK3 ISYNA1 APOL2 CYBRD1 KIAA2013 EVA1C COL15A1 CCDC30 OR4N2 TRIB1 FABP5 PAM CYBA ARC WDHD1 SPI1 PLEK PYGL EGR2 FHL3 RNF19A SLPI MLIP GINS2 NUCB1 NDC1 TTF2 KCNK13 WDFY4 FTL SASH3 MMP9 CARD19 TMBIM1 DYNLT3 SPAG4 GRN SLA STC1 PPP1R3B TM2D1 CCR5 ADGRE2 NRDC NOP2 SNRPB TYMP FPR1 KPNA6 UBA7 MVP FSCN1 CD248 SNRNP40 TMEM107 DSE CEMIP2 UTP11 ALPK1 DNAI7 RB1 RGS3 ZFP36L1 DNALI1 SYTL2 CD74 MYCBP CCL5 TRAM2 RUNX1 CMTM7 PRDX1 HAND2 LTF H6PD LRRC46 NUP37 SIX1 NR4A3 CFAP100 OSR1 GABRE SERPINA1 SVBP UBE2C TNFRSF12A DRAXIN NEDD1 FAM111A ARPC5 KIFC1 COL28A1 ICMT CYTIP FSTL1 CELSR1 RIOX2 HOXA3 LILRA1 ATP8B4 H1-2 LCK GPX1 FAM114A1 CCL8 HAVCR2 LPCAT2 RNFT1 LGALS3 TRIM45 OSM TMTC2 IL18BP BTK HK2 CNIH4 CHRNA9 NDE1 CENPW TASL ZNF662 HP1BP3 TLR2 MAP2K3 GPRC5A NCAPD2 LDAF1 DTX3L GMFG TP53I3 TRIM38 LSM10 DHRS3 HLA-F LOXL1 FBXW9 C8orf34 FOXM1 PIK3AP1 CAPZA1 FSBP GAS1 DRAM2 BST1 CLIC1 GPC4 CACHD1 NKX2-5 MR1 SLC39A1 CD300LF ARHGAP45 NEK11 DEPDC1B HSD17B3 PAPPA2 HS3ST1 PIPOX ODF2L SOAT1 TLR10 DTL MYBPH SIGLEC7 PHC2 TMEM59 IQCC SLC16A3 RGS18 PLXDC1 OLFML2B SLC75A1 PLAUR MORN2 BTBD19 DISP1 ASB5 LIMS1 MTF2 HCST EPSTI1 EEF1AKMT3 PBK INPPL1 APOBEC3G HLX GTSE1 TWIST1 PARP9 MIS18BP1 SUSD3 SLC10A3 SIMC1 AKR1A1 PTTG1 TRAM1 SERPINB1 TNC PIERCE2 CCRL2 CTNNAL1 ST8SIA4 BAIAP3 FKBP9 PLIN2 IFT25 LCP1 CCDC181 TMEM165 SLC1A5 S100A9 HMGB2 FPR3 CDK2 H3C6 RPN2 CD14 MILR1 SERINC2 CHPF RGS2 TMEM67 PRF1 SIKE1 OASL CBX2 ESPL1 VASP NR2F2 BCAT1 SOCS2 SYNC IFNGR2 ABI3 CHEK2 SERPINA3 APOL4 FES FLII IGFLR1 SLC11A1 CD69 TMT1B TMEM52B MYO5B CD68 AP1S2 PGM5 HEBP1 ZZZ3 DPEP1 TMEM45A CEPT1 CASP7 IBSP TGFB1 RNASE4 ZNF593 BRCA2 WTIP TMEM39B COL4A1 HOXA6 CTTNBP2NL ALOX5AP NFATC4 FAS ORC1 IQGAP2 IL4R ITGA2 FZD2 KIF2C NIBAN1 AKR7A2 UTS2 NOX4 BUB1B ISL2 CFI PFN1 TEAD4 MYL12A RNPEP NNMT ADAMTSL4 TMEM156 VKORC1 TBC1D10C ECHDC2 CLDN7 ADPRS CYB5R5 COL22A1 SIPA1 CSF3R NFKBIZ MRPL13 CTSS EVA1A RASSF8 C4A THRAP3 ZNF217 MED8 ARHGAP25 LPAR6 UACA SDC2 CTSC EIF3I LYL1 LAP3 PTCH2 CFAP119 ZNF790 GBGT1 LRMDA TULP3 SH3BGRL3 CA13 HJURP TPX2 MAD2L1 CDC20 TK1 RBM47 IGFBP4 PTBP3 MX2 MLF1 TRIT1 IFT56 TAGLN MRPL20 SHKBP1 ST7L GLRX HMMR MAP3K8 PTBP1 FZD6 DSN1 ITPRIP GPN2 TUBB6 C1QA ANGPT2 TXLNA ACADM CFD ARPC1B CAPZB RFTN1 CNPY4 MKI67 ENG CD300A SAMSN1 BST2 BDKRB2 LILRB1 PIK3R5 OSR2 SRM LOXL2 HAS3 C1QTNF6 CLEC7A SMC4 RIBC1 ZNF644 JCHAIN PLOD3 GGACT ACTN1 ZNHIT6 ARSJ PARVG SNIP1 HOATZ EGLN2 LRIF1 TMSB10 MYBL2 SIGLEC1 B4GALT1 FLNA FGD2 FEM1C MDFIC ERP27 CCN1 FAAP20 HECTD3 IRX5 CALD1 ICOSLG LRAT HELZ2 DMAP1 SERPINA5 ZNF181 RASAL3 TRIP6 UBASH3B TP53I13 CD300C SYNGR2 ARHGEF19 FHAD1 CIMAP1B FMNL1 STAT5A SEC22B PARP14 CITED4 ISG15 SEC61G TSLIG1 IL4I1 KIF9 HOXD9 NDC80 IFI44 EMILIN1 DONSON TMEM69 CDK4 PLCE1 INTS11 EPHB2 GNS RIPK3 HOXD10 PLCB2 MMRN1 OSBPL3 HEXB SCP2 MT2A CSF1R DPH2 MMP7 IFI6 ENY2 DEPP1 P2RY6 TNIP2 PLAC8 KIRREL1 ADAM19 HSPA6 EFEMP1 SPAG1 CDH11 AURKA ADM CCDC34 S100A2 ID3 FCGR2A CDCA2 TLR1 RASSF5 RTP4 KDELR1 FOS RDH10 SP140 SIGLEC10 SNX10 L3HYPDH MOB3C SNAPC2 SLC25A43 PTP4A2 PLXDC2 RINL HSPB6 TMEM167B HOXD4 ARMH1 RPS19 CPSF4 CRISPLD1 GLA IQGAP3 GNA15 MIA TUT4 IL18 SLC2A4RG H2AC19 TGIF1 CKAP2L KTI12 DMRTA2 SLC66A1 SELENON SFRP4 ZFP36 MRC2 APLN LRRC2 CCNB1 PRC1 STAC3 NFE2L3 ATP5IF1 RFC3 GPX8 ATP23 HOXD8 CFAP144 RNASE3 ZMPSTE24 SBNO2 FZD7 CORO1A PALD1 DYNLT5 DEF6 IGF2BP2 RUNX2 GYPC CNTRL SUSD2 SLC38A6 RAB27A HLA-DMA COL8A1 KIF14 MRPS15 ADAM9 CLEC11A CAV1 RCC1 ELOA CFAP73 HSPBAP1 TOE1 COLGALT1 MYO1G CTSL SH2B3 TOR4A F2RL1 STXBP3 PABPC4 KCNN4 SPATA1 HNRNPR SVIL DUSP23 GCK CLEC4A CDCP1 LRR1 F13A1 DPP4 WRAP73 CFAP276 ITGB4 IL10 DRC3 ARHGAP15 PARP12 CREG1 TPST1 DDAH2 F3 PLAAT4 MGST2 RPS17 BMAL2 FOSL1 DNAJC8 NXT1 PIK3CG H2AJ S100A11 DOCK2 TOP2A C6orf141 PAQR7 FOXD3 GZMK TLR7 MFAP2 SLC7A7 IKBIP SHCBP1 GNB4 CASP4 TIPE2 PSMB9 TRIM36 ZNF146 HOXC10 S100PBP DNAJB1 PALMD NCF4 BACE2 PDIA5 GNLY RGS1 PHTF1 LRRK2 EHD2 HEATR3 SLC16A1 SAMD13 FRZB CSF1 SGO1 CFAP157 IFRD1 DNAJC22 CTBS HCLS1 PPP1R15A LGALS1 CHIC2 DUSP1 CLIC4 IL13RA1 C2 EYA4 ANXA5 KDELR2 SPHK1 H4C8 ESCO2 MMP19 ERAP2 TIMCC PODNL1 UGCG EPCIP SPA17 KDM1A AIRIM MELK GZMA CTHRC1 DRC9 CCDC40 PI4K2B PRAM1 CCDC77 DOK3 ADPGK RPA3 WDR3 TMC8 UBA2 TMEM217 TMSB4X TXLNB CDK11B CENPK PPIC DPYD MUL1 ADAP2 TGFBR2 F2RL2 CRLF3 MCM10 HLA-DMB SNX20 DUSP10 CXCL8 TNFAIP2 ACOT9 TWF2 HSPA1B GPR160 BTF3L4 NFATC1 NCF1 RNF122 ERF CHI3L1 KANSL1L ZNF568 ANTXR2 KDELR3 PSMA5 HYCC1 KNTC1 CLEC12A SLC2A5 MAN2B1 IRF7 OSCP1 SERPINE1 ITGAX HSD3B7 MX1 COL6A3 TREM1 GNAI3 CEP55 VIM AMY2B DYNC2I2 NRP1 ITGB5 BMF CXCL9 DNAJC2 EN1 CCDC18 CRABP2 SCIN BIN2 LAT2 EBI3 ERI1 TXNDC17 FN1 HMCN2 MAN1C1 VASN MAP3K1 PTPN7 CASP6 TNFAIP3 ACTL6A CXCR4 NMI FHOD1 COL27A1 SERPINH1 EPHA1 C1QB NAMPT MYD88 ADA2 FAM177B VEGFA ZNF789 FUT4 EXTL2 H2AC8 JAK3 MYO7A NUP62 CITED2 C1S SEC61A1 DOCK11 RPAP2 RPGR NDNF SMIM5 TXNDC12 DLEC1 REST RAD51 CNN3 GALNT2 NFKB2 HSPA5 SLC35D1 S100A4 TXN CHST6 MT1M NFATC2 IRF1 OAS1 FBXO42 STING1 FOXJ1 NTN1 ADAM28 RDH5 PTMS DTX2 FAM187A WASF2 AEBP1 SEC24D PLD4 SAMD9 CDKN3 DCTD CDC45 HHEX CEP89 SSX2IP HLA-B CD276 CROT SPRY1 UAP1 LSM14A TCAF2 IL1RAP SERBP1 CD4 CAPNS1 DUSP14 PTGS1 GCH1 EFCAB12 MCUB KPNA2 DESI2 PTPN6 POPDC1 SYK ACSF2 SP140L NPHP4 MYDGF SIGLEC9 CNR1 NGFR SLC4A7 VNN2 TMEM106C RAB42 FOLR1 RUMY2 EFCAB10 LZIC FBXO17 WNT5A NFIL3 CHPF2 MEAF6 WARS1 FUCA1 ACTA2 LRRC17 GIMAP4 MINDY4 IGFBP5 TGFBI CFAP45 FUOM PLAT SYF2 METTL1 NBPF1 STMP1 LAIR1 PSMC2 TMEM51 LOX PRMT6 GINS1 REEP4 SPEF1 A1BG NEK6 RCN3 HRH1 HMGCL TMOD3 MOXD1 RGS10 CIITA TM4SF1 IL1B PLBD1 KLHL27 HMGN2 PIK3CD GBP1 OIP5 CD3D MOV10 DRC1 ASF1B RWDD3 RNF149 TMEM234 SH3PXD2B GNG12 CCN4 IPO4 GSC ZNF436 LAMC3 VMP1 TCF7 KIF18A MGME1 GJA1 SERPINB8 C3 NMNAT3 COL1A2 KDM4A SPSB2 GALM PUSL1 CD33 EML4 SYNM EVA1B SERTAD3 MCM3 ZC3HAV1 TAF12 PSMB2 B9D2 WIPF1 ALG14 CDCA7 PIK3R3 H2AC18 TMEM176B CARD6 KCNQ1 FCGRT CEBPB ACAP1 ARHGAP11A LTBP4 EFNA1 CEP135 CST7 SNAI1 BTG3 HSPB1 LXN DERL3 INMT KCNE4 NPC2 ACCS C2orf81 CNTF PSMB8 PRR16 SKA1 PRICKLE3 FAM180A SWAP70 GALNT3 BATF3 HBEGF REXO2 HP UROD PSME2 MYOF CCL2 FCHSD1 THEMIS2 NME1-NME2 BCAS2 VANGL1 P3H1 DDB2 LUM ZDHHC12 GJC1 ASPN ESM1 ABCB4 KLHL6 ELF4 CEBPG PPP1R18 SNRPG IL6 CDCA7L MGST1 TMEM176A DCBLD2 HTATIP2 GAL3ST4 POGLUT3 SECTM1 BCL10 EGF DBF4 GDAP2 SOX9 MBD2 WDR38 FRMD3 PIRT FCGR3A SIRPB2 RNASE6 EMILIN3 HERC5 CAPG VSIG4 SRGN RHOJ PALLD H4C14 HMG20B LTC4S NRROS SLC25A19 SF3A3 GALNT10 ZNF468 HSPA1A CD163 GBX2 MRPL37 LTBP1 CIMAP3 LMNB1 DDR2 GAS2L3 CLEC17A TMEM71 RLF HMOX1 TICAM2 RRM2 MSTN CHST2 FKBP7 CDC42 UPP1 CFAP52 PCED1B NEMP1 SLC30A7 CX3CR1 SPN CLIC2 ITGB3BP RAD9A KIF11 C7orf57 GINS4 HAUS8 OMA1 TAF13 PDIK1L C1R FAM229A FNBP1L BIRC5 CALHM6 CARD16 S100A3 PRR11 CCNB2 NUDT19 IRAK1 GZMH GTF2B TENT5A EMC1 SPON2 ZNF518B MMEL1 LRRC42 CMTM3 LHFPL2 LILRA2 PLK4 SFPQ TGFBR1 PLCG2 DDIAS CNN2 MCL1 SOD3 RHOH SRSF4 RGS16 SPOCD1 FNDC1 NCAPG2 PTHLH ZNF816 PLAU HOXD11 OAS2 GSX2 DEPDC1 TTK CFAP61 TEKT1 VMO1 SPTSSB SPATA6 GEM RSPH1 DR1 PARP10 CAV2 POMGNT1 TMEM185B ADORA3 AJUBA NETO2 EIF2B3 SRSF10 RSPH4A CD180 TSPO NID1 CD53 NIPSNAP3A PALM2AKAP2 AR MLKL SLC39A7 MMP23B TTC23 HOXB2 FMOD CYP21A2 RCC2 TXNDC5 CD226 TMEM147 MUTYH PLA2G5 TMEM243 SLC2A10 ITPRID2 KCNMB1 RBBP8 ZMYND10 AKIRIN1 HLA-A WAS VAMP8 PSMC4 LST1 TNFRSF19 SOCS1 FIRRM ETV6 TRPM8 ATP5PB LMCD1 ZNF599 DNAAF3 FRMD8 CISH CYBB RPL5 GPBP1L1 B3GNT5 CLEC18A STK40 TIMELESS CFH YBX1 STK17A KIAA0040 DOCK8 ACTG2 RND3 UBD LCP2 ARHGAP4 PAFAH2 UBE2J2 TNFSF13B FANCC WDR90 GAP43 PLXNA3 CENPL FLNC C4B UBE2T PDCD1LG2 SCN7A FUBP1 TEX26 PIM1 ADAM12 LRRC55 RAB32 HGF C3AR1 RRAD PGM2 GAPT TMEM35B PDLIM7 HDAC1 TIMP1 HLA-DQA2 H2AC11 SLC35D2 MYZAP LRCH4 C1orf226 CGAS FAP RSAD2 GLMP CFAP96 EFHC2 C19orf18 SEL1L3 MFNG SSU72 TES WLS RECQL LEFTY2 IFITM3 DDX60L HAAO S1PR3 IL2RG TMED9 WDR77 FCER1G EBNA1BP2 MMP14 TANC1 CD48 FAM81B EVC2 CHEK1 ANG RER1 NRAS ARMCX2 SLC34A2 GADD45B NFKBIB DAP KIF16B LCTL IGSF6 OCIAD2 CD302 FBL KIF20A FGFRL1 MAP3K6 LMNB2 CYTL1 MAP3K7CL HSPG2 PDGFD CD83 KLF6 SCPEP1 SDC4 ACKR1 CTSZ TRAPPC3 GPR84 ISG20 APOBR TMCO4 SPINK8 CLEC18B SLC15A3 CIAO2A FAM111B THBS3 GDF15 IL10RB PDCD5 IFIH1 MSR1 TMEM255A C1orf162 SAMD9L DCDC2 DOCK7 STAT3 FAM76A PSENEN DPH5 MNS1 HOXA2 MXRA8 TSPAN12 CARD8 CPVL ANO6 CCDC102A JUNB FUCA2 CHST9 CCDC89 CCNA2 LRRN4CL DPY19L1 TYW3 CENPA FANCD2 JUN RSRP1 CD84 CD2 CCDC146 YRDC TEAD2 CD99 GNL2 LRRC25 CCDC8 ISLR ARHGDIB AQP5 MORN1 PPIH HOXA5 CALR RPL11 GGH CP FCGR2C NABP1 RBMS1 SLC35F5 IFT57 RNASET2 APOBEC3F HLA-DQA1 TNFSF14 CD2AP CSDE1 LIMD2 TYROBP SIX5 LRRC40 COL5A1 PRPF31 LCA5L ADAMTS15 FCGR2B ZNF367 HLA-DOB NUAK2 ASPM HAMP HIPK1 GASK1B FAM91A1 ATG4C KIF18B KYAT3 H2BC12 GNGT2 TLR6 PLP2 ANXA1 RAP1A IGFBP3 IL15RA RPL22 IGF2BP3 IRF8 FANCI RHBDF2 GPR65 MAP7D3 SLC26A2 PIK3R6 CD96 IER2 POSTN TMEM91 WDR62 CC2D1B PRKD2 OVGP1 TIGAR MATN2 IRF5 STK38L PGAM2 ROBO2 B3GNT7 ARID5A LPAR5 PKIB UBE2S ATP1A1 NCAPG TRPV2 NEDD4 NSUN4 ARHGAP27 MICB FOXJ3 TMEM50A NDUFS5 SFT2D2 PLEKHF2 SOCS6 TTC4 PTAR1 KLHL4 COL1A1 MSMP HOXA7 MNDA H2AC6 TRIM73 MCM8 FGFBP2 GSAP RILPL2 CDCA5 EFNB1 SRSF11 TKTL1 DENND3 CD58 CACNA2D4 CYTH4 COL9A3 AK2 BCL3 KRT7 ENPEP CALU LRRC23 PALM3 TRPM2 G0S2 SMC5 ATL3 PDLIM4 BLNK HLA-DRA LAMTOR5 THBD PPP1R42 NLRC4 DCLRE1B MXD3 SMO GLMN C1QC CHRNA1 APOL6 ABCC1 SPACA6 SOCS3 TNFRSF11B IL15 CTSB SDF4 EXOSC10 PDIA3 ITPKC RPS16 NOTCH2 LAMA4 ZNF566 SP110 GSDMD ABCD3 CFAP107 CSRP2 PEPD TUBA1C POLD1 EXO1 CAPS AGPAT2 H2BC5 LMO2 EMILIN2 OXTR SYDE1 CSF2RA RNASEH2A SPRY2 SZRD1 IFI16 PLK3 OR2I1 DDOST GALE ATAD3A ANXA2R TMEM60 ZNF571 FCGR1A TFPI PROS1 GBE1 FGL2 OLR1 REM1 H2AZ1 CA3 HLA-DOA ZNF585A RRAGC DENND2D PRR29 WWTR1 DAB2 APBB1IP RELB ABRACL LRWD1 BCAT2 C1orf53 SPATS2L ICAM1 IER5L SGO2 BATF LMO4 ECT2 NCOR2 HCK NOD1 PCLAF IL1RN C6orf118 IER3 RRAS NASP PRPS2 PTP4A3 JHY GCA AP2S1 SH3TC1 XAF1 SH3GLB1 DNAI4 H2BC11 CD37 CXCL10 BUB1 PDLIM1 C5AR1 CSF2RB ZBTB48 P4HA1 PHYKPL USP1 COL5A2 ITGB1 BTN2A2 MEOX2 GLIPR1 HIVEP3 GSN HPGDS BTN3A2 FRRS1 PPP1R14B CCDC24 CENPE TMED5 COL3A1 ARHGAP6 LYZ ZNG1F S100A8 HFE SHMT1 HOXD3 UBXN11 ODF2 RNASE2 COXFA4L3 LHFPL6 IGFBP7 SLC4A2 TREM2 RCSD1 PDPN PCOLCE MS4A6A ARHGAP18 BTN3A1 CTSH TRH BMP1 GDPD2 MMP11 YTHDF2 FREM2 RAD51AP1 TSPAN10 FZD1 CLSPN SEMA3A ADGRE1 COL8A2 LYPLA2 ZWINT XKR8 TMEM119 RCAN1 EME1 BAX YBX3 ANGPTL4 ACAA2 CENPH EFNA4 QNG1 EFEMP2 PDE8A FOXD1 CD63 CCNL2 VCAM1 CROCC PHACTR4 CCT6A PTGFRN RBP1 PTX3 EHBP1L1 OSTC LAMB1 MYO1B ECM2 STIL SDC1 C1RL VCL RBBP4 ECRG4 LATS2 UNC93B1 FERMT3 ITGB2 FABP7 CD7 RAB13 E2F2 NUP205 ALOX5 PNKP HLA-DPB1 FXYD5 COLEC12 FAM117A ASAP3 ALDH4A1 GPX7 KCNE3 GBP3 CD72 SOD2 AHR KIF23 PCDH18 CCL20 APOBEC3C AGTRAP CDCA8 HOXB3 VAV1 PTK7 EDNRA MFAP4 SHOX2 RPE65 NLRC5 GCLM TLN1 ZMYM1 APOC2 RHPN2 ZNF473 CFAP300 ITGA4 EGR1 CAP1 SYTL3 ANXA2 MXRA5 NIBAN2 CYP19A1 HLA-DPA1 PSORS1C1 EYA3 H4C15 ZNF345 RBM42 NOC2L MGAT4A EZH2 ABHD15 LYN LAPTM5 TCIM DAPP1 DMPK FBLIM1 TEKT2 CLEC5A CYP27B1 HOXB7 MICALL2 HPSE CDC7 GPNMB DNAH11 ROPN1L BMP8B ERMAP B2M PHYH TNFRSF14 STK3 HOXA4 CD86 TAGLN2 SPIN4 EFNB2 TLR5 FBP1 PROM1 KHNYN LAMC1 DRC7 WEE1 EMB ZNF474 SAA1 GAL S100A6 LRRC36 TCEA3 TRIM34 PHLDA2 TNXB SERPING1 GPR34 ODAD4 SLFN12 RAC2 CASP8 P2RY11 FLT3LG LGALS3BP PGD FAM181A CALHM2 EFHC1 LDHA TP73 VAV3 OSMR NLRP3 LYPD6 PRKCD TYMS TRAF3IP3 MYO1F DDX20 TENT5B POU4F1 CD40 STEAP3 CRB2 CLEC2B CFAP43 CZIB SEC61B ZNF28 POC1A DENND1C TMEM43 PDIA4 MND1 LY86 BARD1 MS4A4A PRAME CD93 STK33 MUC1 KIF4A SLC8B1 SCMH1 CDC6 IQGAP1 SLN PLA2G2A PTPRF CDCA4 SPATA18 STAC HES1 GIMAP2 MORN3 ARHGAP30 MOB1A PHEX RNF135 ZNF684 NMNAT1 SLAMF8 H2AX SACK1D SP100 UQCC5 PRSS23 MCAM NSUN7 CFAP53 NEK2 LRRCC1 MIIP COQ8B PTGR1 PHETA2 ARHGAP9 CXCL11 SMCO4 MIER1 PPCS NUMBL NMRAL1 CLCC1 CTPS1 CARD9 PRDX6 NPHP1 IL16 PLOD2 LIG1 TMEM53 OSCAR CAST LIPG GATM MAGI3 COL14A1 STXBP2 TMEM109 SKAP2 ZFP36L2 NKG7 DNAJB4 LGALS9 TCIRG1 MCM2 CEP112 SIPA1L1 MS4A14 AKAP12 TMX1 CARD11 SNX7 CDR2 TRNAU1AP MS4A7 PLSCR1 ALDH1A3 MAP3K19 ZCCHC9 APOL1 UCP2 HS2ST1 SLC2A3 AIF1 OTOS SLC43A3 CKS2 MRGPRF NRM ARAP3 NCAPH HLA-E PCNA GLI3 SLC44A5 PLEKHG2 SNRPD2 GADD45A GEMIN7 VAMP5 HLA-DRB1 SMIM10 PLB1 CD44 MRPS12 FBXO32 MMP2 LAMB2 SAXO2 SLC66A3 YAP1 CAVIN1 PROCR MRTO4 NUF2 PLXND1 SRPX2 INAFM1 GPSM3 TMEM106A MAPK15 GMPR TPM3 LTBP2 NCKAP1L CD8A SERTAD1 ANKRD22 PLEK2 ZNF560 CSTA PTPRC SRPRA FAAP24 RSBN1 PTPN2 OLFML3 CD151 SQOR AK4 CABP4 MAP10 DHDDS SLC39A4 CDK6 HAUS5 NPNT CIDEB PIMREG AGRN MARVELD1 LPXN FCGBP DYRK3 HEBP2 MED18 PHF13 FPGT PDLIM3 AVIL USP48 TBC1D1 BLVRB AGBL2 KLHL21 MICA MSN ECSCR CITED1 GPC3 RAD54B IL10RA LY96 PPP1CB TNFRSF1B ITK MAP4K1 TRIP13 EHD4 STAB1 PLA2G15 RUBCNL OSBPL9 MPZL2 IL1R1 A2M TGFB2 MTCP1 DAAM1 DIRAS3 MT1E GPR183 TNFRSF1A IL13RA2 IRX1 MAGOH TAP1 IMPACT CD109 SLC37A2 BCL2L12 FAIM ABCC3 MAP1LC3C CKLF NAGA TGFB1I1 TOM1L1 CHSY1 STX11 HOXA10 FADD IKZF1 VWA3A ECE1 LTBR TMEM255B PARPBP MICOS10 COL9A1 PLEKHO1 SMIM30 CRYZ ARHGEF1 SAA2 MAP3K14 PLOD1 CCDC57 SASS6 NEDD9 EN2 ZFAND6 DNTTIP2 RTCA TC2N NFAM1 TNFAIP8 SRRM1 H2BC21 MYL6 SCIMP CLCF1 CA9 ATP6V0B RAB34 POP4 AURKB HILPDA KCNMB3 HAS2 TPM4 RASGRP4 PLK1 FBLN5 EMP1 IL32 E2F7 ZC3H12A CD274 RUNX3 CENPF CCDC81 CENPU CD164 CMTM6 TNFAIP6 HACD4 PROSER3 RPF1 KYNU COL6A2 C1orf54 BCL2A1 CDKN2C HAPLN3 IRAK2 THBS1 S100A10 PTAFR CENPN ADGRG6 SLC17A9 SAT1 CD101 KIF15 TFEC RGS19 PYCARD SLC47A2 NAT14 IRAK4 COL4A6 ALDH3B1 SIPA1L2 LILRB2 EVI5 ASIP BIRC3 SH2D4A FILIP1L ORC6 RIT1 RPS8 INPP5D CEBPD NFIA ITPRIPL1 RPS2 LILRB4 ATF5 IFI44L TNFRSF25 PPM1M FNDC3B PINLYP GRB14 TREML1 ARL4C VAMP3 EMP3 TROAP HK3 MAP3K20 ITGA3 TRADD PRXL2C RHOC ATF3 ADPRH RASSF9 MAD2L2 DDIT4L IGFBP2 COL6A1 BRCA1 GCOM1 DUSP5 CCDC136 B3GALT6 PSRC1 LOXL3 GNG5 SMS SLC44A3 TLR3 RNF19B IRF3 CDC25C ALDH16A1 ZNF691 GBP5 HPD AOAH CEBPA CDK11A EPHA2 HTRA3 PTGER4 HOXA11 GPR82 WARS2 MGP RAD54L

Column: aging-15-204823-s004.docx-0-id
Caption: up-regulated (Supplementary Table 2) DEGs were screened in the TCGA dataset, and 1192 down-regulated (**Supplementary Table 3**)
Genes (1005): SDS EPOP CA10 KCNJ9 SLC8A3 KCNIP1 CA11 CAMK2A NPTX1 PREX2 CMBL TMEM59L GUCY1A1 SPX DSCAM CMTM5 VAMP2 C1QTNF4 POU6F1 CPNE5 RGMB CACNG8 JAKMIP3 ACTL6B SLITRK1 IGSF21 RYR2 SYT4 TRHDE KIF6 SNCG CPAMD8 FAM133A SLC25A23 HMGCS1 MAP1A STXBP1 AFAP1L2 DGCR6 KCNIP2 TAFA1 SEZ6L PLEKHB1 UBE2QL1 ANGPTL2 ARPP21 IQSEC3 SOX8 DRG2 CACNA1E GRM3 RPRML SLC2A13 GABBR2 NMNAT2 ZMAT4 CARMIL3 SLC1A2 SHISA9 XYLT1 EMX2 P2RX6 CD300LG RAB6B SMPD3 MAP2 APOD ZDHHC11B SUSD5 BRINP1 RASGRF2 CADM2 STUM KSR2 RAB3A SLC25A48 DCAF5 PTPRN LGI3 SPARCL1 NKAIN4 CHN1 KYAT1 HPCA MMD2 TAGLN3 DOC2A ETNPPL NEBL RERGL SLAIN1 RAI2 SH3GL2 HR INA SYN3 FAM171A2 HRK CPNE6 MAP7 CDK5R2 ALDH6A1 GRIA1 SCG5 DMRTC1B SCN3B TSPYL2 EMX1 CPEB3 PRDM8 PDXP NALCN DMTN CHRM4 SYN2 RBFOX1 MYO16 PTGDS ST6GAL2 LDOC1 PTGDR2 KCNK12 HSPB8 C14orf132 HTR2A ATP2B2 SLC38A1 CEND1 CNTN4 TMEM100 SLC17A7 ATP8A2 SYN1 NSG1 RASAL1 CHST1 ADCY5 ADGRA1 MUSTN1 PHACTR3 TMEM35A FBXO41 SLC6A7 GRIP2 APC2 PTPRN2 RASSF2 CDH9 SEMA4A SLC29A2 EPHB6 GNG3 ATP9A DHRS2 SNAP25 GRIN2C CAMK2N2 FN3K GJB6 EPHA10 TMEM132B MTURN NRXN3 KBTBD11 ZFR2 SREBF2 TBC1D10A GABRA1 CLVS1 RALYL HRH3 DSCAML1 MSX2 GABRB2 SSTR1 B3GAT1 NRXN2 MT-ND4L DAAM2 OMG RAB3IP CBX7 NDRG4 ELAVL4 CPLX2 TNNT2 NRSN1 DAO ESRRG KLHL32 PSTPIP1 SLC32A1 HIF3A PCDHGC3 NTNG2 KCNK4 RTN1 AIFM3 KCNK1 GLRB FAM131C SCN8A TTLL12 VIPR1 MGAT5B SRRM4 GRAMD1B MYL3 CDH8 SCD5 SYT13 HMGCLL1 AJAP1 SATB1 FGFBP3 GRID2 ITPK1 PTPRT PAK5 PGAP4 SLC1A4 PCDHGA10 AKR1C3 SHD OTOG GRIP1 KNDC1 SEMA6B CPLX1 LY6H WASF1 CALY PANX2 INSM2 TMEM132D PPARGC1A CAMSAP3 LINGO1 KCNJ10 SLC22A6 KCNB1 RAB31 SRCIN1 CNTNAP2 UNC80 ASIC2 ADCYAP1R1 SLC60A1 GABBR1 NOG SYT7 CRY2 AMPH GPIHBP1 SLITRK5 TUNAR P2RX5 ELAVL3 ENTPD3 MB PAQR6 RAB33A MYO10 SH3GL3 NKD1 HLF CYFIP2 ASPDH RBP4 SHISA6 BRINP2 SMIM45 PRR18 WNT7B PPP1R14C BICDL1 CASTOR1 SLC6A17 NECTIN1 GOT1 MCF2L2 PDE4A GABRA3 SULT4A1 FGF11 RASGRF1 GABRB3 CAMK2B SLIT1 SERP2 CHGB DLGAP3 ADAP1 MYH7B SCN2A CACNG4 RAPGEFL1 DOK6 SYNPR TRIM17 PCSK6 STEAP2 SHC3 GLRA3 GRIK2 MAPK8IP2 ALDH1L2 MYT1L CHRM1 CDK5R1 RASL10B FAM110B RIPPLY2 AP3B2 LRRC4 TGFBR3L FAM107A SLC1A1 RGS4 TMEM130 FAM222A PPP1R1B SEZ6L2 PLP1 PDZD2 TRIM67 RAP1GAP PYGM DLL3 LDHD AGAP2 CLVS2 LIMS2 HHATL KCNS1 SLC24A2 KCNIP3 SLC30A3 LHFPL4 CNNM1 SNCB DGKK ENHO ZNF423 HOGA1 FCHSD2 MAST3 SASH1 USP54 DUSP9 GJD2 PPP1R1A DLGAP1 RIMS4 VSNL1 CPLX3 PIANP ITPKA WDR86 B3GALT2 CRHR1 SCAMP5 KCNQ2 CELF3 BEX1 BCR SYNGR1 THSD4 DAGLA ALPL INSYN1 ATP2B3 TOX ZNF385A OLIG2 OPALIN SPOCK3 ISM1 AQP6 DUSP8 B4GALT6 ABCC8 NAPB CHRNA4 AK5 TLX1 SNORC DOCK3 ENDOU BSN ALDH1A1 THRB MADCAM1 OTUD7A CHRNA7 NEFM AMER2 FGF9 SYT14 MN1 PPP1R13B CBLN1 MT-ATP6 CHRNB2 ARRB1 NGEF LMTK1 INSYN2A ATP8A1 SNCA MAPT SYT1 TMEM235 SFRP2 TPPP SHANK2 PCSK2 MT-ND5 GPR27 SST LHX2 MATK JPH3 DISP3 DIO2 NAP1L2 VAX2 HCN2 GALNT17 CBLN2 CACNA1I CASKIN1 PSD PPP2R2C GPR75 RIMS2 UNC5A SYBU HSPA12A NALF1 MADD PGBD5 GALNT16 MYOZ1 CHD5 TESPA1 UNC13A NDRG2 PDE2A GRIN3A PRKCZ LRRC8A PLPPR1 CAMK2G CHGA MT-ND4 SYT9 NRGN NTM GNAO1 NLGN3 PACSIN1 FAM149A TUBA4A CSPG5 CXXC4 PHACTR1 CELF5 SLC14A2 SMIM18 CRYM VWA5B2 PID1 ANK3 DDN PLPPR3 TPD52L1 PON1 EEF1A2 BEST1 JPH4 PCDHGC4 CDH20 ADHFE1 ARHGAP44 SYCE1 GABRG1 GPR37L1 BRSK2 FGF12 GPM6A ATP1A2 CACNA1A GNG4 VWC2L FAM81A MYRIP GFRA1 OPCML SLC7A14 KCNJ4 ANO4 PPFIA2 CNTN1 RAPGEF5 PCDH8 HDAC4 AKR1C1 PDZD4 RASGEF1C SH2D5 NET1 KIF1A ZDHHC11 L1CAM ANLN HAPLN4 PSD2 SLCO1A2 MYT1 GABRB1 MYRF HS3ST4 SUSD4 EPHB1 ST8SIA3 TMEM151B MT-ND1 ZNF98 C11orf87 ARFGEF3 NCR3LG1 MGAT4C GAL3ST1 RTN4R DNAJC6 TNK2 RPS6KA2 RGS20 DUSP26 TBR1 PAK3 GPRC5B TCEAL5 ADGRB1 CASQ1 SYP GABRA4 SPHKAP ATRNL1 NT5C1A ASPA KIAA1755 BCL7A CHADL ADGRB3 PCDH7 CCNI2 TMEM121B ANKRD29 TF FAM13C GNAI1 CYP46A1 IL17D SHANK1 SMOC1 RGR MAP7D2 PEA15 NALF2 PRKCB SPOCK1 KIT SOWAHA KCNF1 FRMPD4 GDF10 NGB DYNC1I1 F5 SLC1A6 PDZD8 KCNN2 SNTG1 OLFM1 VSTM2L LRP4 FASN KIF3A SLITRK2 SYT5 KCNK3 ALDOC SLC24A4 MGAT3 NRG3 SEC14L5 SSTR2 CELF4 CIT CRTAC1 PNMA8B SLC6A1 IFITM10 KIF3C PLCB1 NSG2 LMO3 REPS2 KIF5C SHISAL2B GPR158 CACNB4 SCD HAPLN2 NEU4 FAM167A ABAT FBXL16 DLG2 ADGRL1 SRRM3 PRKCE LRRTM4 SLC25A27 TMEM145 OLFM4 GABRA5 OPHN1 CARNS1 SORCS3 KCNT1 FSTL5 MAL2 APBB1 GHRHR KCNC2 C2orf80 ANO5 LPO PEG3 GALNT9 RND2 NTRK3 CELSR3 PHYHIPL BEX2 TDRD9 CGREF1 GRID1 ADRA1A HTR1A TSPOAP1 KIF26A ZNF488 ADAM22 PCP4L1 TMEM151A CA4 ADGRV1 ADAM11 RPH3A STXBP6 TMEM63C ASPHD1 EHD3 CDH18 TAFA5 TAC1 SHISAL1 PRRT1 CSDC2 PRLHR KCNN1 RHBDL3 PIP4K2A SCG3 TMEFF2 CALN1 NEUROD2 HMX1 PRMT8 RIT2 GLP1R RADX SFTPC CCKBR TAFA2 FOXG1 SCG2 NCAM1 TSPAN7 IRAG1 KCNH3 ATOH8 SCRT2 RAB11FIP4 MTMR7 SGSM1 MYH7 RGS7BP FBLL1 MT-CO3 TEF GRIA2 FUT9 DIRAS2 SAPCD2 NPY ZDHHC22 REEP6 TUB KCNC1 GAD2 LRIG1 ACSBG1 PON3 FHDC1 SHANK3 MMP24 SLC25A18 RAPGEF3 PAIP2B ELAVL2 FXYD7 VSTM2A SLC17A8 CRLF1 NCAN PHYHIP TMEM196 XKR7 PPM1H STAR STX1B TTC9B ANK1 TRPC3 PRCD RIIAD1 CDH22 CNRIP1 DRP2 RCAN2 DISP2 NEFL SOHLH1 VEPH1 MPP2 PCSK1N MPPED1 EDA2R CHRDL1 ABTB2 KIF5A GLUD1 PTPN5 CDHR1 GRIN1 SPRN SLC4A4 GUCY1B1 TUBA8 KCNAB1 SLC8A2 VIPR2 LRRC4C STMN2 JAKMIP1 SPTBN2 ATCAY STMN3 LUZP2 CKMT1A TCEAL6 LRRTM1 ELFN2 CPE ATP6V1G2 AMZ1 ZBTB16 STXBP5L CTNNA3 YPEL4 ACSL6 SNX22 RPRM PELI3 UNC13C SV2B BTNL9 SELL GALNT13 BEX5 RGS7 PNMA3 LARGE1 NEFH CHL1 HES6 SMIM43 SEZ6 MARVELD3 RASD2 HSF2BP PPP1R16B DDX25 CAMK1G BCAS1 PLCH2 GDAP1L1 EPN2 SNAP91 CDH10 ANKS1B SLC12A5 LRRN1 SHISA7 FRMPD1 LASP1NB ATP1A3 SYNGR3 KLF15 DNER LRRC75B LHFPL3 APCDD1 NECAB2 CACNA2D2 RUNDC3A NEURL1 FGF14 RASL10A VIP MTSS2 CLEC2L HPSE2 FRRS1L NPTXR FAT3 CNTFR ARHGDIG PCDHGA3 CAMK4 RCOR2 HPCAL4 SCRT1 GPR22 FGF13 TMEM179 PVALB FAIM2 TTPA RND1 PKIA RAB3C FA2H RAP1GAP2 DGKB KIF21B CARMIL2 LCAT WSCD2 FXYD6 NELL1 HSD17B6 WASF3 TNR NAP1L3 CORO6 PDIA2 SMAD9 TNNT1 VSTM2B GRM5 RGS11 HECW1 NTRK2 ABLIM2 CUX2 LHPP INSYN2B NTSR2 DGKG HCN1 PIK3R1 RIMS1 GNAL DPP6 CD8B2 PPP4R4 CSMD3 EYA1 SLC24A3 FERMT1 KCNJ11 CREG2 ACVR1C PCBP3 GRIA4 KIAA1549L PLEKHA6 MAGEE1 UNC79 BMP2 DCX STX1A NCAM2 USH1C CABP1 KCNH7 PCDH20 SCN2B ANXA3 MYORG GPRIN1 C1QL3 SVOP GAD1 CACNA2D3 MT-ATP8 VAT1L BTBD17 NPPA PRKCG RTN4RL2 SLC4A10 ACBD7 MEGF11 DRC11 RBFOX3 PHF21B LPL TLCD3B GABRD KCTD4 CACNG3 TMOD2 LHX5 MRO STMN4 LYNX1 FAM163B GLT1D1 TUBB4A SEMA3G UGT8 HEY1 CCK PAPLN VXN GDAP1 CSMD1 GPR17 C1orf115 ASIC1 ADARB2 AMER3 ALDH2 PRKAR1B RAPGEF4 MCF2 NRXN1 GAREM2 TCEAL2 NXPH1 OLFM3 GRIN2B FLRT1 BMP7 CKMT1B GDA ICAM5 DACH2 MAGEH1 MT-ND2 PEX5L CACNG2 FRY CBFA2T3 SERPINI1 BASP1 CAMKV MAST1 LRRTM2 HBQ1 KCNH8 ALDH5A1 HAPLN1 MMP17 RIMBP2 HIP1R ASIC4 RXFP1 KCNJ16 OGDHL COL26A1 GABRG2 OLIG1 ACAN HS3ST2 CBS FOXRED2 GREB1
